Paper: PMC3195679
Source: Rummagene, which extracts columns of genes from supplementary tables. Genes are given as human symbols even where the study used another organism, and not in the table's order.

Column: CDI2011-865684.nxml--Unnamed_0
Caption: and large tumors (mean PSA expression 1602 ± 1914) for the day 28 samples, **Table 4**  Bladder gene expression at day 28 segregated by PSA expressionGroupGene/noPSAAGTR2CSF2CTLA4GZMBIFNgIL10PTGS2TGFb1TNF
Genes (7): AGTR2, CSF2, CTLA4, GZMB, IL10, PTGS2, TNF
